Paper: PMC10748140
Source: Rummagene, which extracts columns of genes from supplementary tables. Genes are given as human symbols even where the study used another organism, and not in the table's order.

Column: pharmaceuticals-16-01715.nxml--Unnamed_0
Caption: and how they facilitate the transport of additional substrates from the heart to plasma. **Table 1**  Overview of ABC transporters expressed in heart tissueABCA1ABCA2ABCA5CardiomyocytesABCA8ABCA9ABCA10ABCB1 (P-gp, MDR1)ABCB10ABCC1(MRP1)ABCC5 (MRP5)ABCC8 (SUR1)ABCC9 (SUR2)ABCG1ABCG2(BCRP)
Genes (10): ABCA1 ABCA10 ABCA2 ABCA5 ABCA8 ABCA9 ABCB10 ABCC1 ABCG1 ABCG2
